Gene lists read by software from the paper's tables and supplementary files (Rummagene). Names were converted to human gene symbols, whatever the organism studied; row order is not kept.

Genes (188): ABCA1 ACOT13 AIM2 ALG6 ANXA4 APOBEC3A ARFIP1 ARL5A ATF1 ATP5PD ATP6V1C1 AURKB AZI2 BARD1 BATF BAZ1A BLVRA BRCA1 BUB1 C1GALT1 C1GALT1C1 C21orf91 CAPZA2 CASP1 CAV1 CBFB CCNA2 CCNB2 CCP110 CD164 CD58 CD69 CDC20 CDC45 CDK1 CDKN3 CENPM CEP15 CHMP5 CISH COMMD3 COPS5 COX7B CTBS DAPP1 DLAT EDEM3 EFR3A EIF2AK2 EPS15 ERGIC2 ERP44 FAM13A FAS FERRY3 FKBP3 GINS2 GLRX GLRX2 GNG5 GTPBP2 H1-0 HACD1 HERC6 HESX1 HIGD1A HIKESHI HMMR HOXB7 HPF1 IFI16 IFI27 IFI35 IFI44 IFI44L IFIT1 IFITM1 IFITM3 IGF2BP3 IL15RA INSL3 IRF7 ISG15 JAK2 KPNB1 LAMP3 LDHA LGALS9 LYRM1 MELK MINPP1 MRPL13 MRPL15 MRPL40 MRPL58 MRPS15 MT1E MT1F MTDH MTHFD2 MUC1 MX2 MYD88 NABP1 NDUFAB1 NDUFAF1 NMI NUSAP1 OASL OIP5 PCLAF PHTF1 PKD2 PLSCR1 PML POLE2 POMP PRDM1 PRDX4 PSMA2 PSMA4 PSMA6 PSMB9 PSMC2 PSMG1 RAB5IF RACGAP1 RALA RARS1 RBX1 RECQL REXO2 RFK RGL1 RHOT1 RIGI RNF170 RNF31 RPA3 RPL26L1 RPS27L RSAD2 RTP4 SAP30 SAR1B SCO2 SEC22B SEC61B SELENOF SIGLEC1 SMG1 SP140 SPTLC2 SQOR SRBD1 SRGAP2 SRPK1 STK3 STOM SUZ12 TASL TDRD7 THOC7 TIPRL TK1 TMEM126B TMEM165 TMX1 TNFAIP6 TNFSF10 TOR1B TRAFD1 TRAK2 TRIM21 TRIP6 TYMP TYMS UBA3 UBE2C UCHL3 UFD1 UGCG UGP2 USP18 VAMP5 VRK2 WSB2 XAF1
Column: 13075_2014_489_MOESM1_ESM.xlsx-GENE_EXPRESSION_SIGNATURE-Unnamed_1

Genes (180): ABHD11 ACACB ADCK2 ADRA2B AMOT ARFGAP2 ARHGAP1 ARHGAP32 ASTE1 ASXL1 ATP5MC2 ATP9B AUTS2 BCL7C C14orf132 CAMK2N1 CCNI CCR9 CD1B CHMP7 CLK3 CNNM3 COL4A3 COL6A2 COQ8A CPT2 CRIP2 CYTH3 DDX56 DHX9 DNAJB1 DSC1 ECD EDAR EEF2 EIF2D EIF3B EIF3D EIF3F EIF3G EIF3H EIF3L EIF4B ELK1 EMD FAM168B FAM3A FASN FBLN2 FBXW4 FCER1A FCGBP FOXO1 FXYD5 GPX4 GRM2 HABP4 HACL2 HDC HMCES HNRNPA0 IBA57 ID3 IMPDH2 JADE1 KAT8 KCNH2 KCNJ10 KCNN4 KCNQ1 KRT18 LAS1L LILRA4 LPCAT3 LRFN3 LRRC23 LTBP3 MAN1B1 MAP3K4 MAP6D1 MARCKSL1 MECP2 MED16 MED25 MED9 MEF2D MEPCE MID2 MIEF1 MRC2 MXD4 NCR3 NDEL1 NMB NOP53 NR3C2 OSGEP OXA1L PCBP2 PEX16 PGAP2 PGAP3 PHB2 PHC1 PHF10 PHYH PIK3IP1 PIP4K2B PLEKHM2 POGK POLR1E PPP1R13B PPP1R15A PRKCSH PRPF8 PSORS1C1 PTPRF RAB40C RACK1 RAE1 RASAL2 RASGRP2 RBM23 RBMX RHOF RNF126 RNF216 RNF4 RPL10A RPL12 RPL13 RPL13A RPL15 RPL19 RPL23A RPL29 RPL3 RPL32 RPL37 RPL3L RPL8 RPLP0 RPS3 RPS4X RRP8 RXRB S100A5 SCARB1 SCMH1 SDR39U1 SESN1 SGF29 SH3PXD2A SIPA1 SLC41A3 SLC7A6 SNRPN SNTA1 SORBS3 SPATA20 STUB1 TCTN1 TGFBR2 TIMM22 TMEM8B TNFRSF10B TPM3 TRAPPC6A TRIM28 UBA52 URM1 USE1 WNT2B ZNF16 ZNF250 ZNF274 ZNF446 ZNF671 ZNF672 ZXDB
Column: 13075_2014_489_MOESM1_ESM.xlsx-GENE_EXPRESSION_SIGNATURE-Unnamed_7

Genes (368): ABCA1 ABHD11 ACACB ACOT13 ADCK2 ADRA2B AIM2 ALG6 AMOT ANXA4 APOBEC3A ARFGAP2 ARFIP1 ARHGAP1 ARHGAP32 ARL5A ASTE1 ASXL1 ATF1 ATP5MC2 ATP5PD ATP6V1C1 ATP9B AURKB AUTS2 AZI2 BARD1 BATF BAZ1A BCL7C BLVRA BRCA1 BUB1 C14orf132 C1GALT1 C1GALT1C1 C21orf91 CAMK2N1 CAPZA2 CASP1 CAV1 CBFB CCNA2 CCNB2 CCNI CCP110 CCR9 CD164 CD1B CD58 CD69 CDC20 CDC45 CDK1 CDKN3 CENPM CEP15 CHMP5 CHMP7 CISH CLK3 CNNM3 COL4A3 COL6A2 COMMD3 COPS5 COQ8A COX7B CPT2 CRIP2 CTBS CYTH3 DAPP1 DDX56 DHX9 DLAT DNAJB1 DSC1 ECD EDAR EDEM3 EEF2 EFR3A EIF2AK2 EIF2D EIF3B EIF3D EIF3F EIF3G EIF3H EIF3L EIF4B ELK1 EMD EPS15 ERGIC2 ERP44 FAM13A FAM168B FAM3A FAS FASN FBLN2 FBXW4 FCER1A FCGBP FERRY3 FKBP3 FOXO1 FXYD5 GINS2 GLRX GLRX2 GNG5 GPX4 GRM2 GTPBP2 H1-0 HABP4 HACD1 HACL2 HDC HERC6 HESX1 HIGD1A HIKESHI HMCES HMMR HNRNPA0 HOXB7 HPF1 IBA57 ID3 IFI16 IFI27 IFI35 IFI44 IFI44L IFIT1 IFITM1 IFITM3 IGF2BP3 IL15RA IMPDH2 INSL3 IRF7 ISG15 JADE1 JAK2 KAT8 KCNH2 KCNJ10 KCNN4 KCNQ1 KPNB1 KRT18 LAMP3 LAS1L LDHA LGALS9 LILRA4 LPCAT3 LRFN3 LRRC23 LTBP3 LYRM1 MAN1B1 MAP3K4 MAP6D1 MARCKSL1 MECP2 MED16 MED25 MED9 MEF2D MELK MEPCE MID2 MIEF1 MINPP1 MRC2 MRPL13 MRPL15 MRPL40 MRPL58 MRPS15 MT1E MT1F MTDH MTHFD2 MUC1 MX2 MXD4 MYD88 NABP1 NCR3 NDEL1 NDUFAB1 NDUFAF1 NMB NMI NOP53 NR3C2 NUSAP1 OASL OIP5 OSGEP OXA1L PCBP2 PCLAF PEX16 PGAP2 PGAP3 PHB2 PHC1 PHF10 PHTF1 PHYH PIK3IP1 PIP4K2B PKD2 PLEKHM2 PLSCR1 PML POGK POLE2 POLR1E POMP PPP1R13B PPP1R15A PRDM1 PRDX4 PRKCSH PRPF8 PSMA2 PSMA4 PSMA6 PSMB9 PSMC2 PSMG1 PSORS1C1 PTPRF RAB40C RAB5IF RACGAP1 RACK1 RAE1 RALA RARS1 RASAL2 RASGRP2 RBM23 RBMX RBX1 RECQL REXO2 RFK RGL1 RHOF RHOT1 RIGI RNF126 RNF170 RNF216 RNF31 RNF4 RPA3 RPL10A RPL12 RPL13 RPL13A RPL15 RPL19 RPL23A RPL26L1 RPL29 RPL3 RPL32 RPL37 RPL3L RPL8 RPLP0 RPS27L RPS3 RPS4X RRP8 RSAD2 RTP4 RXRB S100A5 SAP30 SAR1B SCARB1 SCMH1 SCO2 SDR39U1 SEC22B SEC61B SELENOF SESN1 SGF29 SH3PXD2A SIGLEC1 SIPA1 SLC41A3 SLC7A6 SMG1 SNRPN SNTA1 SORBS3 SP140 SPATA20 SPTLC2 SQOR SRBD1 SRGAP2 SRPK1 STK3 STOM STUB1 SUZ12 TASL TCTN1 TDRD7 TGFBR2 THOC7 TIMM22 TIPRL TK1 TMEM126B TMEM165 TMEM8B TMX1 TNFAIP6 TNFRSF10B TNFSF10 TOR1B TPM3 TRAFD1 TRAK2 TRAPPC6A TRIM21 TRIM28 TRIP6 TYMP TYMS UBA3 UBA52 UBE2C UCHL3 UFD1 UGCG UGP2 URM1 USE1 USP18 VAMP5 VRK2 WNT2B WSB2 XAF1 ZNF16 ZNF250 ZNF274 ZNF446 ZNF671 ZNF672 ZXDB
Column: 13075_2014_489_MOESM1_ESM.xlsx-FOLD_CHANGES-NAME

Genes (231): AASDHPPT ABHD3 ACAP1 ACSL5 AFF1 AHNAK AK5 AKAP8 ALDH3A2 ANKRD6 ANXA1 AP1G1 APOL1 ARL2 ASAP1 ASCC2 ATAD2 ATG4B ATP6V0E1 AZU1 BAG3 BCL7C BPI BRCA1 BST2 BUD23 CA11 CAMP CAND2 CAPN2 CASP3 CCDC88A CCNA1 CCT5 CD37 CDKN1C CEACAM1 CENPB CEPT1 CETN2 CFAP410 CISD1 CLIC3 CLOCK CNIH4 COMMD8 COX5A COX6A1 COX6C COXFA4 CRLF3 CTDSP2 CTNNBIP1 CXCL9 CYB5R1 DBP DCTPP1 DDX19A DDX23 DGUOK DLAT DONSON DUT DYNC1H1 DYNC2H1 EGR1 EIF3G ERO1B ETFA EVA1B EXOG FADS1 FAM111A FASTKD1 FGF9 FXN GABPB1 GARRE1 GATA3 GFOD2 GFPT1 GJC2 GLIPR1 GPATCH3 GRAMD4 GTF2H5 HADHA HK1 HK3 HLA-DRB4 HNRNPA1 HSPBP1 HTRA2 IKZF5 IP6K1 IREB2 IRS2 ITFG2 ITM2C KCTD12 KDM5B KHK KIAA0040 KIF3B KRCC1 LDHA LYPLA1 MAGEH1 MAP3K1 MEA1 MED20 MED24 METAP1 METTL22 MFGE8 MKKS MOB4 MOCS3 MPV17 MRC2 MRPL28 MTSS1 MXD3 MYOM2 NACA NCAPD3 NCBP1 NCF4 NDUFAF5 NF1 NFE2L3 NOAZFP NOC4L NUP153 NUP214 ONECUT2 OSBP PCBP1 PCIF1 PCMT1 PDIA4 PDIA6 PGAP2 PHF20 PID1 PIK3R4 PLIN2 POLD2 POLR2J2 POLR3K PPP2R2A PREP PRMT1 PRMT2 PRP4K PSAT1 PSMD7 PTPRO PUDP R3HCC1 RAB32 RALGAPB RPL10L RPL26L1 RPL31 RPL37 RPS19 RPS25 RPS27 RUSC1 SARAF SART3 SF3B2 SFSWAP SHFL SIT1 SIX5 SLC1A4 SLC25A36 SLC27A5 SLC2A6 SLC30A5 SLC43A3 SLC9A6 SMG7 SNX27 SP1 SPAG11A SRRM2 SRSF1 SSH1 SSR2 SUN1 TAP1 TARBP2 TCEA2 TEF TGFB1I1 TGFBR2 THOC1 TIPARP TJAP1 TLR8 TMBIM4 TMEM123 TMEM259 TNNC2 TOB1 TPRA1 TRIM5 TRIM8 TTF2 TTK TTLL4 TUT4 U2AF2 UQCR10 USO1 WBP1L WRN WSB2 XPC XPO1 XRCC1 YOD1 ZDHHC18 ZNF207 ZNF227 ZNF263 ZNF821 ZSCAN16
Column: 13075_2014_489_MOESM1_ESM.xlsx-Gain_and_Loss_genes-Unnamed_0

Genes (228): ABHD14A ADAR AGFG1 AGPAT4 AKAP1 AKR7A2 ALG13 ANAPC13 ANKFY1 ANKRD17 ANXA5 APOBEC3G APRT ARAF ARF4 ARG1 ARID3B ATF1 ATIC ATP1B3 ATP6V0D1 ATP6V0E2 AURKB BANF1 BECN1 BRD7 BTG2 C5AR2 CAMK1 CAPZA2 CCL2 CCNK CD247 CD34 CD9 CDC40 CDK2 CDK20 CDR2L CERT1 CKAP4 CKLF COA1 COPB2 COX16 CS CTLA4 CYTH1 DAZAP1 DBNDD1 DCTN6 DDB1 DDOST DDX52 DEDD DENND4A DHX38 DMTF1 DOCK2 DOCK9 DPYD EIF2B5 EIF3H EMP2 ENY2 EXOC1 EZH2 FAM3C FASTKD3 FBXL4 FBXO28 FBXO9 GATA2 GCLM GEMIN4 GIN1 GLDC GLUL GNB1L GNE GOT1 GPATCH2 GPS1 GRB10 GSK3B H1-2 H3-3B H4C3 HERC4 HIRIP3 HK2 HLA-A HMGCL HNRNPAB IDH1 IL10RB ILF3 IMPDH1 ING4 INKA2 INTS9 ISCA1 IST1 KAT5 KBTBD4 KHSRP KIAA0319L KIF13B KIR2DS3 KLF11 KLF2 LACTB2 LAMP5 LANCL2 LAP3 LILRB1 LLPH LRIF1 LRRC23 LUC7L2 MACF1 MAEA MAP2K3 MAPK1 ME2 MED9 MLF2 MOAP1 MOXD1 MRPL35 MTDH MX1 N4BP2L1 NAPG NKAPD1 NOSIP NPC1 NPC2 NR3C2 NR4A2 OSER1 PABPC1 PALS1 PBRM1 PEX11B PFDN5 PGLYRP1 PHC3 PHGDH PHTF2 PIAS3 PIK3IP1 PIN4 PJA1 PLK4 PNISR POLR1F PPP1CA PRDM4 PSME3 PSORS1C1 PTGES2 PTMA PUS1 RAB5B RANGAP1 RBMX RMI1 RMND1 RO60 RPL26 RPL27 RPN1 RPS5 RRS1 RTN4 RXRB S100A12 SAMD14 SAR1B SEC14L1 SEC31A SEMA4C SF3B4 SH2B3 SHH SIGIRR SINHCAF SIRPG SLC25A23 SLC30A1 SLC37A4 SLC4A7 SNRPB SNUPN SNX17 SRP54 SRR STK3 STK38 SUN2 TARP TARS1 TCN1 THRA TMC5 TMEM127 TMEM131 TMEM204 TMEM62 TMEM87A TMX4 TOP2A UBA6 UBE2L3 UBP1 VASP VPS54 VRK3 WARS1 YARS2 YTHDC1 ZC3HAV1 ZDHHC3 ZNF10 ZNF335 ZNF350 ZW10
Column: 13075_2014_489_MOESM1_ESM.xlsx-Gain_and_Loss_genes-Unnamed_1

Genes (228): AAR2 ABCB7 ADCY7 AKR1B1 ALAS1 ANKHD1 ANP32B ANXA3 APEH ARFGAP2 ARID5A ARL8B ARMC8 ARPC4 ATP5PB ATP8B2 AURKA BAP1 BCL2L11 BCL2L2 BEX4 BNIP1 BUD31 C2orf42 CAPN3 CBR4 CCR9 CD160 CD74 CDC42EP2 CEP55 CFAP20 CFL1 CGRRF1 CHMP6 CLDN9 CLINT1 CLK4 COMMD3 CPEB3 CPPED1 CPSF4 CRELD2 CRTAP CRY1 CRY2 CST3 CSTF3 CYP2J2 DCP1A DDX17 DDX54 DDX60 DENND2D DHRS1 DHX35 DNAJB5 DPYSL2 ECHS1 EDEM3 EDRF1 EIF4A3 EIF4G3 ELOVL1 EMC9 ETV7 FASTKD2 FBXO7 FCGR3B FKBP4 FNBP1 FOXJ2 FOXN2 GATAD1 GBX2 GID8 GMEB2 GNA15 GNAQ GNG10 GPR132 GPSM3 GRM2 GSTP1 HDAC1 HDAC5 HGD HIKESHI HLA-DPA1 HLA-DQA1 HOMER2 HSD17B10 HSPA9 IFFO1 IL12RB1 IMP3 IMP4 IRAK1 IRF2 ISG20 ITPR1 KBTBD2 KCTD5 KRAS LGALS8 LILRA5 LPP LRRC15 LSM4 LYRM1 MAD2L1BP MAGOH MAP2K2 MAP3K7CL MAPRE2 MAT2B MBP MCM3 METTL17 MICAL1 MRPL42 MRPS27 MRPS35 NCAPG NDUFAF3 NELL1 NFE2 NGDN NGLY1 NMUR1 NRCAM NSD3 OAS2 OIP5 PARP12 PCNX4 PDCD10 PHKB PLAC8 PLAGL2 PLEKHB1 PPP2R3C PPP2R5A PRKCQ PRPF19 PRUNE1 PTS PTTG1 RAB3D RASA3 RCOR3 RDX REL RFK RFX5 RLF RNF138 RPA3 RPL30 RPL6 RPL7 RPS11 RPSA RUFY3 SAFB SAT1 SCAF8 SCD SCYL2 SELENOF SERPINH1 SESN1 SF3A3 SFTPD SIK1 SIPA1 SLC25A14 SLC27A3 SLC2A8 SNAP23 SNX16 SP100 SPATA2 SPINK2 SRRM1 SS18L1 STK10 STK25 SUCLG1 SUMO3 SYNRG TACO1 TAF4 TBK1 TFCP2 THAP7 TIAL1 TMA7 TMEM109 TMEM177 TMEM260 TMEM43 TMEM94 TMSB15B TRAPPC6A TRMT61B TRNAU1AP TSPYL2 TST TUBG2 TXLNA UBE2E3 UBQLN4 USP15 VPS37C VPS45 WDR11 YTHDF2 YWHAB ZEB2 ZFAND5 ZNF217 ZNF358 ZNF362 ZNF571 ZNF668 ZNF706 ZNHIT6
Column: 13075_2014_489_MOESM1_ESM.xlsx-Gain_and_Loss_genes-Unnamed_2

Genes (228): ABLIM3 ACACB ACADM ACLY ACOT9 ACOX1 ACP6 ACYP1 ADSS2 AGRN AMOT ANAPC1 ARFGAP3 ASH2L ATP2C1 ATP5IF1 ATP5MJ AVPI1 BARD1 BIN3 BRD9 BTK CAMK1D CCDC92 CCNJL CD38 CD53 CDK14 CDK5RAP3 CHMP2A CHN1 CLASP1 CLASP2 CLP1 CNDP2 COX7C CREG1 CRIP2 CRKL CTRL CTSL CUL5 CXCR6 CYFIP1 CYTIP DBI DDIT3 DDX39A DEFA4 DFFB DHX58 DUSP5 EIF3B ELF1 EPB41L3 ERF EVL EXO5 EXOSC10 EXTL3 FBN2 FBXO22 FBXW11 FCER1A FGD2 FH FLAD1 FNDC3A FNTA FOXO3 FRS3 FUCA1 GCNT1 GCNT2 GLRX2 GYS1 H2AJ HCFC1R1 HDAC2 HNRNPDL HNRNPR HP IARS2 IER3IP1 IFITM2 IFNAR1 IFNG IFT20 IL10RA IL15 INTS7 IQGAP1 ITGA5 KANSL2 KATNB1 KLF13 LCMT2 LCN2 LCP2 LDLRAP1 LGALS3BP LIPA LPAR6 LPCAT4 LRIG2 M6PR MAF MAN1C1 MCOLN3 MDFIC MED6 MFAP1 MNDA MOB3B MORC3 MPZL1 MRPL19 MTF1 MTMR12 NAT10 NBN NCOA3 NCOA4 NDST1 NFATC1 NHERF1 NKTR NOP56 NSFL1C NT5C2 NUDT9 NXF1 OAS1 OGG1 ORM1 OSBPL2 OSGEP PAFAH1B3 PAICS PANK4 PARD6A PCK2 PDCD5 PDHA1 PEX14 PGAP1 PICK1 POLQ PPP1R16B PRAF2 PREPL PROSER1 PSMB8 PSME1 PSTPIP2 PTER RASGRP2 RGS19 RHOBTB3 RIT1 RNASEH2A RNF103 RNF14 RNF144A RNF19A RNF34 ROPN1B RPS17 RPS21 RPS6KB2 RUBCN RUSF1 RUVBL2 SAMD4B SERPING1 SF3B3 SGSM2 SH3BP4 SIRPA SLC25A38 SLC35A1 SLCO4C1 SLIRP SND1 SNIP1 SNX2 SRPRA ST3GAL1 STIL STX2 TAX1BP3 TBL3 TERF2 TEX30 THNSL1 TIMM10B TM9SF4 TMX1 TOMM40 TOPBP1 TPM3 TPST2 TTC1 TUBB4B TUBG1 TXN UBAP2 UBE2L6 UBFD1 UBTD1 UFL1 UPF3B USP9Y VBP1 VKORC1 VPS26C VPS9D1 WASHC5 WDR1 WDR59 WDR74 YTHDF3 ZC3H12A ZNF148 ZNF185 ZNF552 ZNRD2 ZZEF1
Column: 13075_2014_489_MOESM1_ESM.xlsx-Gain_and_Loss_genes-Unnamed_3

Genes (227): ABHD4 ADGRE3 AHCYL1 AHCYL2 AKAP11 ANKMY2 ANKRD49 ANKZF1 AP3D1 ASIC1 ATP6V1D BCAR3 BCAT2 BCR BMPR2 BTN3A1 C2CD5 CALM1 CAMSAP1 CAPRIN1 CASP7 CASP8 CCDC28B CCL8 CD164 CD1B CDK4 CDYL CEP164 CEP83 CHIC2 CKAP2 CLEC16A CLPP CNTRL COCH COLGALT2 COPZ1 CSNK1D CSTF2 CTCF CTSC CUL1 CUL2 DHCR7 DHRS9 DHX15 DNAAF5 DOLPP1 DYNLL1 DYNLT1 E2F1 ECI2 EED EEF1A1 EFNA4 EIF1 EIF2B1 ELOB F5 FAM168B FAM8A1 FASLG FAU FBXL8 FCMR FEZ1 FYN GAMT GATD3 GINS2 GMFB GNB1 GNPDA1 GPAA1 GPD2 GPN2 H2AC6 HJURP HLA-DMA HLA-DPB1 HPS6 HSBP1 IDH3B IDO1 IGBP1 IKBKE IL16 IRF1 JOSD1 KLF3 KLHDC2 KLHL22 KLHL36 KPTN LAGE3 LAMP1 LFNG LGMN LRIG1 LRRC14 LSM2 LSM3 LY6H MANSC1 MAPK1IP1L MCTS1 MDH2 MEF2C METTL1 MRM3 MRPL13 MRPL40 MRPS18C MSL2 MTA1 MTARC1 MTM1 MTMR6 NCALD NDRG1 NDUFS4 NFATC3 NOL11 NRDC NUCB1 NUP188 NUP93 NXT1 P3H2 PARP16 PAWR PDE4B PDK3 PDK4 PFN2 PITPNA PNPO POFUT2 PRIM1 PRKRIP1 PRMT5 PRMT7 PRPSAP2 PRR7 PRRC2C PSMD14 PTEN PTPRC R3HCC1L RALGDS RALY RASA1 RASAL2 RBL2 RBM4B RETREG1 RIN2 RITA1 RMDN1 RPAP2 RPL22 RPS4Y1 RPS6KC1 RSL24D1 RTF2 RTL10 S100A8 S100P S100PBP SAE1 SC5D SCARB2 SEC24D SEC63 SERGEF SFMBT1 SHMT1 SLAMF7 SLBP SLC15A3 SLC16A10 SLC1A3 SLC22A17 SLC25A5 SLC7A5 SMG5 SNX1 SOCS1 SOS2 SPATS2L SPECC1L SRSF5 SRSF6 SRSF7 ST7 STAT2 SYNCRIP TCTA TFG TM2D3 TMEM97 TMF1 TRAK2 TRANK1 TRAPPC11 TRIAP1 TTC13 TTC4 TXNDC9 UBE2Q1 UQCRQ USP11 UVRAG VAMP4 VCAN VCPIP1 VPS37B WDR5B XYLT2 YEATS2 ZBTB14 ZNF3 ZNF324 ZNF410 ZNF484 ZNF586
Column: 13075_2014_489_MOESM1_ESM.xlsx-Gain_and_Loss_genes-Unnamed_4

Genes (228): AACS ACO1 ACTR5 ADPGK ADRB2 AFF4 AIFM1 AKIRIN1 ANXA7 APEX2 ARHGAP17 ARHGEF3 ARHGEF7 ARID1A ARK2N ASMTL ATG2B ATP5PF ATP6V0B ATP9B BIK C14orf132 CAP1 CASP2 CBR1 CCDC90B CCNB2 CD248 CD40LG CD5 CD58 CDC20 CENPA CEP41 CERS2 CHD1 COPB1 CPSF6 CR2 CTSW CXCR4 CYREN DAAM2 DCPH1 DDX21 DDX24 DEF6 DET1 DGAT1 DHPS DHX34 DIAPH2 DNAJA3 DNAJB12 DNAJB6 DNAL4 DOCK10 EEF1B2 ELAPOR1 ELP3 EMC8 ERCC5 ERGIC3 ERMP1 FAM171A1 FBP1 GADD45B GATAD2A GBP2 GET1 GLS GOLGA8B GPR137 GPR183 GTF2E1 GTF3C3 GTPBP4 H2BC11 HDHD5 HIF1A HIGD1A HLX HMG20B HMGN2 HSPA13 HSPA1A IFI6 IFIT2 IFT140 IKBKB INSL3 INTS13 ISOC1 ITGB1 ITPR3 JADE2 JAM3 KDM4B KLF4 KMT5B LPIN1 LST1 LY6E LY96 MAFB MANF MAP7 MAPK3 MBOAT2 MCM7 MED13 MICAL2 MLEC MLLT10 MMS19 MRPL22 MRPL33 MRPL49 MS4A4A MSANTD2 MTIF2 MTMR4 MUTYH MYCL NAGK NFAT5 NIBAN1 NPAS2 NSG1 PAFAH1B1 PCNX1 PCSK7 PDSS1 PECAM1 PGRMC2 PHACTR2 PHLDB1 PIGV PLLP PMP22 PNKP POLE2 POR PPM1H PPP3CC PRKAB2 PRKCH PRPF3 PRXL2A PSMA5 PTGDR2 PTPN22 QRICH1 RAB11FIP5 RAB4B RAB7A RABGAP1L RANBP1 RAP2A RBM12 RBM14 RIDA RMDN3 RNF167 RPP38 RPS12 RRP1B RSRP1 S1PR4 SCMH1 SCNM1 SCRIB SELL SGPL1 SIDT1 SLC25A20 SLC2A5 SLC35E3 SLC37A1 SLPI SMAD7 SMG8 SNX19 SPAST SS18L2 STK16 STX10 STX6 SUB1 SUGP2 TBC1D31 TBC1D9B TESK1 TGOLN2 THBD THOC5 THOC7 THUMPD2 TIMP2 TKTL1 TLR5 TNFAIP3 TNIP1 TNPO1 TOE1 TOMM34 TRAF3IP3 TRIP4 TRMT1L TSPYL1 TSR2 UBL5 UBR4 UBR7 UGP2 UNG UQCC1 VPS33B WDR45B WRNIP1 WSB1 YIPF1 ZDHHC14 ZFC3H1 ZNF16 ZNF174 ZNF331 ZNF467
Column: 13075_2014_489_MOESM1_ESM.xlsx-Gain_and_Loss_genes-Unnamed_5

Genes (228): ABCF2 ABHD11 ADAM9 AGPAT2 AIRE AK4 AMD1 AP1S2 APBA3 APIP ARHGAP5 ARID5B ARPC1A ASPM ATF3 ATP5F1B ATP5F1E ATP5MG B2M BAZ2B BCL7B BCL9 BIN1 BMS1 BRIX1 C2 CA6 CACNA1A CALM2 CASC3 CCNI CD81 CDK19 CDK2AP2 CEP85 CIAO3 CIRSR CKAP5 CKB CKS2 CLEC10A CLNS1A CLTB CNTNAP1 COL9A2 CORO7 CPQ CRELD1 CRYZL1 CSNK1A1 CSNK1E CSNK1G2 CSTA CTC1 CTDSPL DCAF7 DCLRE1A DDX5 DEF8 DESI2 DKC1 DNMT1 DSTN ECT2 EMP3 ERH ESYT1 EXOSC5 FANCL FASTKD5 FLOT1 FOXJ3 FZD2 FZR1 GASK1B GATB GCLC GIMAP6 GINS3 GOLPH3L GPBP1L1 GPI GPX4 GSE1 GSTO1 H2BC9 HACD1 HBB HBP1 HHAT HLA-DRA IFIH1 IFRD1 IK IKZF4 INTS14 IRF9 ITGA2B KANSL3 KCNJ15 KCTD20 KDM1A KIF1B KIT KLF10 KLRC3 KRT18 LCMT1 LILRA2 LRFN4 MAP2K1 MATK MCFD2 MCM4 MCRS1 MCTP1 MEAF6 MEP1B METTL13 MINDY3 MKNK2 MMP28 MRPL44 MRPS14 MRPS15 MSRB2 MTHFS MZB1 NABP1 NCAPH2 NDUFB3 NOD2 NOL8 NT5E PDGFRB PDLIM7 PELO PER1 PIEZO1 PITPNB PLBD1 PMM2 POGK POLR2C PPIA PPM1D PPP2CB PPP2R1A PRPSAP1 PRRG4 PSMD13 PSMG1 PTBP1 PUF60 RAB33A RAB8B RABEPK RAD17 RBM15B RBM48 RCAN3 RFWD3 RGN RHBDF2 RNASE2 RNASEH1 RNF220 RPL28 RPL7A RPL9 RPS20 RPS29 RPS6 RPUSD2 RSF1 RXYLT1 S100A9 SAR1A SCAMP5 SF3A2 SH3PXD2A SLC20A1 SLC25A1 SLC61A1 SMCO4 SNRNP40 SOX13 SRSF9 STOM SUPV3L1 TANK TASOR TBL1X TENT5C TFIP11 TGM3 THAP11 THEM6 TIMELESS TLR7 TMEM134 TOR4A TRIM27 TRMO TRRAP TSFM TWF2 TWIST1 TXNRD1 UBE2M UNC50 UPF1 USE1 USP36 VASH1 VGLL4 VPS35 WDR37 WDR44 WTAP YIF1A YIF1B ZCCHC2 ZFP36 ZNF142 ZNF195 ZNF432 ZRSR2
Column: 13075_2014_489_MOESM1_ESM.xlsx-Gain_and_Loss_genes-Unnamed_6

Genes (228): AAAS ABAT ABCF1 ABLIM1 ACBD3 ADA AIP AKAP17A ARF1 ARF3 ASF1B ATG3 ATP5ME ATP6V1A AXIN1 BBS7 BET1L BIRC2 BZW2 C1GALT1C1 CAV2 CCDC59 CCR1 CCT3 CD2AP CD7 CDC37 CDC42SE1 CENPM CFAP44 CHI3L2 CLTC CNNM3 CNOT2 COIL COX7A2 CRIPT CRNN CSNK2A2 CTBS CUL4A CUL9 CX3CR1 DDX27 DHRS11 DNAJC16 DUSP10 EBLN2 ECH1 ECHDC2 EIF2S3 EML4 EPS15L1 ERBIN ESS2 FAM120A FBLN5 FUT7 G3BP2 GCHFR GDI2 GHITM GLB1 GMPR GOLGB1 GOLT1B GORASP2 GOT2 GTF2B H1-0 HADH HMGB2 HNMT HNRNPD HNRNPH3 ICE1 ICOSLG IER5 IFIT3 IL37 ILK IMPA2 INPP1 INPP5E IRAK3 ISCU JAK1 JUP KCNN4 KHNYN KLRB1 LARP1 LASP1 LAT2 LCP1 LDAH LHPP LLGL1 LMO4 LTBR LYPLA2 MAGED1 MAP2K6 MAP4K1 MERTK METTL3 MIS18BP1 MMP9 MRPL58 MRPS31 MS4A3 MSRA MTCH1 MTUS1 MYC MYL6 N4BP1 NBEAL2 NCOA6 NDC80 NDUFB6 NELFCD NIPA2 NLRX1 NNMT NOP2 NRIP1 NUP62 OPN3 OSBPL7 PACSIN2 PCSK5 PEF1 PEX5 PGAP6 PGM1 PHB1 PIK3CA PIP4K2B PLAAT4 POLR1C POLR1D PPP2R2D PPRC1 PRKDC PSMA2 PSMB2 PTPN1 PVRIG PYCARD RAB9A RAD51AP1 RAD54B RAP2C RBBP8 RBCK1 REEP5 RFTN1 RFX2 RIPOR1 RNFT1 RPL17 RPL39 RPL5 RPS15 RPS16 RRM1 RRP15 RUVBL1 SALL2 SAP130 SAP30BP SCCPDH SCFD1 SEC61B SLC15A2 SLC25A44 SLC52A2 SLF2 SMARCA4 SMARCAL1 SMIM14 SNRPG SPATA20 SPG11 SPG21 SPG7 SQLE SSR1 STARD8 TAGLN2 TBP TCF7L2 TDG TEAD4 TENT4A TIMM10 TINF2 TMEM131L TMEM144 TNFAIP1 TNFRSF14 TNFRSF17 TNFSF12 TNFSF4 TOPORS TSPO TUBA1A TUBB3 UBE2E1 UFM1 USP8 VAMP3 VAV3 VPS13B WDR33 XKR8 XPNPEP1 YARS1 YIPF3 YJU2 YPEL5 ZBTB7B ZC3H7A ZMYND8 ZNF211 ZNF212 ZNF324B
Column: 13075_2014_489_MOESM1_ESM.xlsx-Gain_and_Loss_genes-Unnamed_7

Genes (228): ABRAXAS2 ACOT8 ACP2 ACTG1 ACTR3 ADGRL1 AHSA1 AIMP2 AMACR ANGEL2 ANPEP AQR ARAP3 ARL2BP ARL3 ATG10 ATP1A1 ATP2B1 ATP5F1A BAG4 BAMBI BCOR BHLHE40 BICRA BLOC1S1 BRD1 BRD2 BSCL2 BTG1 C6orf62 CA4 CACFD1 CBX3 CD22 CD6 CD8B CDC14B CDKN3 CEACAM8 CEBPZ CEP57 CLDN5 CLPX COA3 COG2 COLQ COMT COPE COPS7B CPT2 CREB3L2 CSAD CSF1R CXCL10 CXCR3 CYP2R1 CYTH3 DAGLA DALRD3 DAZAP2 DBF4 DCTD DDX56 DECR1 DEPDC5 DHX9 DNAAF11 DPH5 DRAM1 DUSP6 DYNC2I1 E4F1 EDEM1 EEIG1 EIF1B ELL2 EP400 EWSR1 FAM13B FAM53C FBXL12 FBXO21 FGL2 FLVCR2 FTSJ1 FZD7 G6PC3 GALNT12 GCA GMFG GNG7 GNL1 GNRH1 GPR162 GRB14 GTF2H1 H2BC5 HBEGF HERPUD1 HMGXB4 IARS1 ICAM3 ICMT IL17RA IL6R INTS3 IPO8 ITGA4 KAT2A KCNJ10 KHDC4 KLF12 KLHL3 KYNU LHFPL2 LRRC8D LUC7L3 LY9 MCUR1 MEGF9 MIPEP MOK MPC1 MRPL15 MT2A MTERF4 MTRF1 MUS81 MYCBP NAMPT NDUFA1 NDUFA8 NDUFAB1 NGRN NOL7 NUP107 NUP37 NUP58 P2RY13 P2RY2 PADI4 PARP4 PASK PDCD2 PDHB PEA15 PFN1 PHACTR4 PHF11 PHIP PIGT PPBP PPIG PPP6C PRDX3 PRKAG2 PRKCE PRKCZ PRR14 PSMB10 PSMD4 PTGDR PTK2B PTPN2 PTPRE PYHIN1 RAB11FIP3 RARS1 RHOT2 RNASE6 RPA1 RPA2 RPL11 RPL41 RPS10 RPS13 RPS24 RPS6KA6 SCAMP3 SCAP SEC22A SEL1L3 SLC16A6 SLC25A3 SLC29A3 SLC7A6 SLFN12 SMC2 SPATA2L SQOR SRM SRRD ST3GAL2 ST8SIA4 STK17B TAF15 TALDO1 TARDBP TCP11L1 TCTN3 TFF3 THRAP3 TICAM1 TLE2 TMEM140 TNFRSF21 TOR1AIP1 TPT1 TRAF3 TRAF3IP2 TUBA4A TUBB UBE3C USP33 UTRN VPS72 WDR19 WDR43 WDR73 WLS XPO7 YTHDC2 ZBTB5 ZMIZ1 ZNF106 ZNF430 ZNF451 ZNF74
Column: 13075_2014_489_MOESM1_ESM.xlsx-Gain_and_Loss_genes-Unnamed_8

Genes (223): AARS1 ABT1 ACTL6A ADRA1D AIF1 AKAP8L ALDH6A1 ALDH9A1 ALDOC ALPL ANAPC5 AP1B1 ARIH2 ARPC5L ATF4 ATP5PD B4GALT4 BAIAP2 BCL11B BMX BRD3 C2CD2 C5 CALHM2 CALM3 CAMKMT CAPN5 CASZ1 CBX1 CCPG1 CD300A CD69 CD99 CDC42EP3 CDK5R1 CDKN2AIP CDR2 CETN3 CIB1 CLIC1 CLIC4 CNOT6 COG5 COPA COX4I1 CXCL5 CXCR2 CYBB DCK DDX47 DHRS3 DLGAP2 DLST DPF2 DUSP8 DYRK3 EGLN1 EGLN2 ELOVL4 EMD ENDOG ENSA ERP44 ETF1 ETS1 EZR F13A1 FAF2 FAS FAXDC2 FBL FHL1 GAR1 GCH1 GDPD3 GMDS GORASP1 GPR65 GRSF1 GSPT2 GTF3C2 HARS2 HEATR6 HERC1 HIC2 JMJD6 KCNQ3 KLHL24 LILRA4 LMAN2L LMNB2 LRRN3 LYST MAFF MARCHF5 MBTPS1 MCAT MED27 MIS12 MLH1 MOSPD2 MPZL2 MRPL24 MRPS18B MRPS2 MSL3 MTOR MYCBP2 MYH4 MYL6B MYOF NDUFAF7 NIPSNAP1 NOP10 NOTCH1 NRF1 NUBP2 ODF2 OVGP1 PA2G4 PAGR1 PARP3 PAXIP1 PCCA PFKP PGLS PHC1 PHF1 PHTF1 PIGF PIGQ PLEKHA2 PLEKHF1 PLEKHM2 PLOD2 POLR2A PRC1 PRF1 PRNP PRPF4 PRPS2 PSME2 PSMG2 PTBP2 PTGDS PTP4A1 PTRH2 RAB29 RAC2 RALGPS2 RARS2 RBM38 RC3H2 REC8 RETN RIMS3 RING1 RNASE3 RNF170 RNF38 RNPS1 RPL23 RPLP2 RPP40 RPS18 RPS28 RPS7 RRAGD RSRC2 RUNX3 S1PR1 SCRN1 SDK2 SEC23IP SENP2 SERPINB1 SERPINE2 SETD1A SGF29 SH2B1 SH2D2A SH3TC1 SLC25A11 SLC35A2 SLC36A1 SNRPA SPOCK2 SRSF8 SSH3 ST3GAL4 ST6GAL1 STOML2 STT3A SUZ12 TAF2 TASP1 TCF20 TECR TENT5A TGIF2 TIA1 TLCD3A TLN1 TMED7 TMEM185B TMPRSS15 TNPO2 TOR1A TPPP3 TRIM38 TRIM68 TRIM9 TSPAN31 UBE2G1 UBE4A UBIAD1 UFSP2 USP3 UTY VDAC1 ZBTB17 ZCCHC14 ZFYVE26
Column: 13075_2014_489_MOESM1_ESM.xlsx-Gain_and_Loss_genes-Unnamed_9

Paper: PMC4295333
